Gene lists read by software from the paper's tables and supplementary files (Rummagene). Names were converted to human gene symbols, whatever the organism studied; row order is not kept.

Genes (18): ATM, BRAF, BRCA1, BRCA2, CDH1, EGFR, FANCI, KRAS, MAD2L2, MYC, NF1, NF2, PIK3CA, PTEN, RB1, SMAD4, TP53, WNT7B
Column: mmc2.docx-0-Cell_line_characteristics_mutation_and_copy_number_variations_CNV_1

Genes (10): CDKN2A, FANCA, HRAS, MET, MYC, NF1, PIK3CA, PIK3R1, PTEN, TP53
Column: mmc2.docx-1-BRCA1

Genes (9): CFLAR, HPRT1, NUTM1, PARP1, RAD51, RRM2, STAT1, STAT2, TP53
Column: mmc2.docx-5-Gene_name_primer_designed_from

Paper: PMC11652953
